Paper: PMC8968935
Source: Rummagene, which extracts columns of genes from supplementary tables. Genes are given as human symbols even where the study used another organism, and not in the table's order.

Column: fvets-09-860978.nxml--Unnamed_1
Caption: network diagram with the identified proteins of each group. The results are shown in **Table 2**  Information on Kyoto encyclopedia of genes and genomes pathway-related proteins in the vesicular fluidFGGHSPB1CLUSERPIND1RHOACDC42C4BPBPROCHGFACC7RAC2RAP1AAPOA1APOC3SERPINB2PLGMAPK14
Genes (17): HSPB1, FGG, APOC3, C7, MAPK14, CLU, SERPINB2, HGFAC, RHOA, PROC, RAP1A, APOA1, CDC42, PLG, RAC2, SERPIND1, C4BPB

Column: Table_1.XLSX-1-Gene_name
Caption: The original contributions presented in the study are included in the article/**Supplementary Material**  Click here for additional data file
Genes (281): PROC, HDGF, KRT18, LY6D, C4BPB, S100A14, TALDO1, RAC2, CXCL8, ANG, ATP6V1A, KRT3, VIM, HGFAC, MYDGF, CA1, RNASET2, RHOA, S100A8, BLVRB, LYPD2, APOM, CD14, EFHD2, CAPG, BASP1, ARF1, CFL1, PYGL, ACTG1, ARPC2, MYOC, HSPA5, PFN1, YWHAZ, RNASE4, PRDX3, CNDP2, MAPK14, AMBP, ANXA8, COTL1, HBB, PYGB, FDPS, VCP, ARPC1B, CPN2, GLTP, SERPINC1, CAP1, FTH1, C5, UBA1, CP, ERP29, ACTB, RPLP1, VPS35, MTPN, SDS, CSTA, ACTR3, HSP90AB1, PRDX5, SERPINB5, FCN2, UBE2V1, EEF1D, GBE1, TCP1, LRG1, PON1, LMNA, LUM, WDR1, GNB1, CLU, NME1, FGG, RAP1A, H1-10, GDI2, S100A7, ACTBL2, C2, GPLD1, A1BG, MMP9, MAPRE1, ZG16B, FAM25A, CAST, HSPA6, KRT2, SERPINA7, ARHGAP30, PRDX1, POSTN, AKR1B1, TRIM29, MIF, C8B, PKM, HPRT1, PNP, PGAM1, SERPINB12, TF, HADH, RETN, PEBP1, CFB, CSTB, SERPINB2, KCTD12, HSPB1, MAT2A, TMSB10, SERPINB6, ISLR, TPM3, CFH, PGK1, PSMA2, STIP1, SERPINA1, LCN1, AK3, CFP, GOT2, RAB10, COL17A1, ALB, PRTN3, ITIH4, AK2, PLG, AHSG, ALDH9A1, LDHB, TLN1, C8G, SERPINF1, CRISP3, ARPC3, RPLP2, ACTR2, S100A6, BANF1, SERPINB1, ELANE, PPP1R7, COMP, ECM1, FKBP1A, RNH1, ASPRV1, CALR, SH3BGRL, RPE, KRT75, ANP32E, S100A2, SERPINB10, PITPNA, ARCN1, HNRNPK, ALDOA, G6PD, CORO1C, APOH, ANXA2, FGB, TNFAIP8, EIF3A, PSMB9, TPI1, STOM, SELENOP, C4A, PLEK, CHIT1, SOD2, ANXA1, SNRPD1, CORO1A, CPA5, JCHAIN, PDIA4, PADI4, LDHA, CRP, EEF2, CAT, FABP5, GSTP1, RPTN, KRTDAP, SF3A1, PSMD5, VAT1, EEF1A1, KRT24, CYRIB, NPM1, C7, MSN, SAA2, APOC3, RAD23B, AHCY, YWHAQ, PGD, IDH1, YWHAB, PGM1, CCT3, FABP3, HP, ABRACL, HMGN2, DDT, TPT1, APOA1, UBE2D2, RAB11B, PCBP1, CS, KRT10, GC, ARPC4, F9, PRDX6, LCP1, TMSB4X, TCN1, LMNB1, CASP14, UPP1, CST3, PSAP, IVL, GNB2, SCN2A, YWHAH, LYPD3, PCMT1, CD109, HSPA8, CDC42, LTA4H, PPL, CCT2, LYPLA1, MARCKS, CALML5, LGALS7, PRDX2, TTLL12, KNG1, CCT7, HK3, APOE, PTMA, A2M, GLO1, SERPINF2, ATP5F1B, DYNLL2, S100A9, PSMB5, COL6A3, ACAT2, SERPIND1, H2AC21, SRI, CA2, KRT1, ARHGDIB, BPIFA1
